Paper: PMC11848559
Source: Rummagene, which extracts columns of genes from supplementary tables. Genes are given as human symbols even where the study used another organism, and not in the table's order.

Column: ADVS-12-2408751-s001.docx-0-Gene_Name
Genes (9): CDH1, CDH11, CDH2, GAPDH, IFNB1, MMP2, SNAI1, TWIST1, ZEB1
